Source: Rummagene, which extracts columns of genes from supplementary tables. Genes are given as human symbols even where the study used another organism, and not in the table's order.

Genes (9): MAPK3, SRC, IL1B, TP53, JUN, EGFR, AKT1, ESR1, TNF
Column: 13048_2025_Article_1802.nxml-Table_3-Gene

Paper: PMC12465971
